Paper: PMC5283642
Gene lists read by software from the paper's tables and supplementary files (Rummagene). Names were converted to human gene symbols, whatever the organism studied; row order is not kept.

Column: koni-06-01-1249561.nxml--Receptors
Caption: cognate ligands, expressed on tumors and suppressive or tolerogenic antigen-presenting cells, are listed in **Table 1**  The immune inhibitory receptors and their cognate ligandsPD-1LAG-3CTLA-4TIM-3BTLAKLRG12B4CD160TIGIT
Genes (5): BTLA, KLRG1, TIGIT, CTLA4, CD160
